Paper: PMC8481972
Gene lists read by software from the paper's tables and supplementary files (Rummagene). Names were converted to human gene symbols, whatever the organism studied; row order is not kept.

Column: mmc2.xlsx-Sheet1-Unnamed_5
Caption: (H–J) Differentially expressed genes (DEGs; see **Data S1**)  Data S1. Genes that are differentially expressed between SPT6-depleted vs control human epidermal keratinocytes
Genes (489): BOC, BMPER, ARL10, TCAF2, FMO2, CWH43, SMPD3, SPRR4, PPP1R16B, S1PR5, ACP7, BSPRY, ESYT3, ASS1, PNPLA1, KLK14, SPRR2G, CRCT1, LCE1C, GNG4, RIMS3, SLC16A6, LCE5A, FLG, AQP9, ACP3, LDLR, SMOX, NGEF, LGALS7, TMEM200A, PSG2, ATP12A, APOL4, ATP6V1C2, KRT79, TCEA3, COL8A2, S100A9, CDSN, TREX2, KRT14, MSMP, SACK1D, IL20RB, ABCG4, NKX1-2, GFRA1, CIDEA, RASSF9, MFSD2B, CEACAM7, AADACL2, SOX7, ADM2, HPGD, S100A7, SLC7A4, ELOVL3, DMKN, THEM5, PLA2G2F, SLC22A3, LCE1E, VLDLR, FAT2, AKR1C1, SPTLC3, RPTN, TTC39A, VSIG10L, LRP4, PLA2G3, CERS3, SULT2B1, PAG1, LCE2A, CYP4F11, ZDHHC23, ACKR3, KPLCE, NKPD1, SCNN1G, RDH12, NT5DC2, NPAS1, CYP4F22, TMPRSS11A, IL27RA, CCDC8, CD36, TMEM238L, NRIP3, CALB2, WFDC12, NFATC2, GJB6, DSG1, AKR1C3, CSPG5, CNKSR3, RNF222, EPGN, ZC3HAV1L, RAPGEF4, DSC1, AIF1L, FABP4, CBLC, SDK2, ACSBG1, S100A8, LGALS7B, NAV2, FCHO1, RUNDC3A, CCDC3, SPRR2F, PI3, SLC7A11, PGAP4, P2RY1, CHRNA3, S100A12, SLC13A4, PRR9, MAL, LIPM, LCE2B, LARGE2, GDF7, RASD2, TENT5B, GGCT, DLX5, HOXD11, IFNK, KCTD15, SLAMF8, SORD, SLC39A2, GPRIN2, TTC39B, DNASE1L3, BICC1, COL27A1, VSIG8, DEFB103A, HMCN1, SEMA4D, KCNB1, SERPINB12, SPRR2E, DHCR24, LYPD5, CD248, NUPR1, DGAT2, SULT1E1, ME1, PCSK6, VWF, CSTA, ATP10B, DLL1, SBSN, PLA2R1, KRT1, S100A2, ST6GALNAC1, VWA2, FHDC1, UGT1A7, OBSCN, PLA2G4B, TMEM86A, ABLIM1, PLA2G4E, EDARADD, USH1G, WNT3, KRTDAP, RHBG, SPRR1B, HYAL1, SPRR2D, AKR1C2, COXFA4L2, FAM43A, CA12, INSYN2B, CAMK1D, C12orf56, LCE1A, PRRX2, FHL1, DNMT3B, ATP13A4, XKRX, SPRR1A, CNFN, CCNA1, LCE1F, KRT6C, SPINK5, KRT10, ASIC1, CALML5, IL37, FOXP2, LCE1D, LYPD2, CARMIL3, GSDMA, FRMPD1, FOLR3, ABHD12B, ALDH2, FETUB, PNLIPRP3, SPRR2A, LY6G6C, NPM2, LCE2D, AKR1B10, FCHSD1, GJA1, EPB41L3, NOD2, FRY, GPR78, LRRC20, PSAPL1, AZGP1, CYP39A1, GLB1L2, SERPINB13, CYP4F12, MAB21L3, CERS4, SLC29A4, SLC10A6, PTGER3, KCNS1, PSG7, BLMH, SLC6A2, NES, ZCCHC24, NPR2, PLA2G4A, TGM1, KRT6A, INSYN1, LAMB4, NGFR, FLG2, QPRT, CHRNA9, ACOT11, SLC15A1, PDZD2, SDR9C7, EFR3B, KRT77, CHST2, TMEM63C, RASGEF1A, SQLE, ZBTB7C, ZFP42, ALOXE3, PHGDH, STXBP6, UPK1A, CARD18, ASPRV1, SLC19A3, TGM5, SEPTIN3, KREMEN1, ASAP3, LYPD3, DNASE1L2, GBP6, LCE3C, TMPRSS11B, FABP5, SLC46A2, RASGRP1, ANKFN1, CEBPD, ANKRD35, TRIM7, TP63, CRABP2, EDDM13, NSG1, PALMD, AMZ1, MUCL1, ADTRP, TMT1A, STING1, TMTC1, FAM89A, TMEM45A, KRT4, IL36RN, ALDH3B2, FOXE1, SERPINB4, SEMA6D, SCNN1B, IGFL2, SGPP2, HMOX1, SYNGR1, KLK12, NXPH3, CASP14, DAPL1, CYP2S1, ST6GALNAC4, GPR15LG, UGT1A9, CXCL14, EPHB6, PPP2R2C, RHCG, ARHGAP40, SHISAL1, APCDD1, SACK1C, RBP7, CBX2, JDP2, SMO, SERPINB11, SLC5A1, KRT78, GSTA4, GLTP, RAB3D, DIAPH3, EHD2, GJC3, LCE3D, PLXDC2, FNDC10, PYGO1, IL33, SLC47A1, EVPLL, SLC16A5, GFOD1, RTN4RL1, LRRC75B, SLC1A4, RAPGEFL1, WNT4, ADAP2, MGST1, HKDC1, PLA2G4D, CLDN17, OVCH2, FOXN1, CLIC3, FAM25A, ANXA9, HAL, ELF5, SPRR2B, INKA1, PDE9A, GDPD2, ZNF662, SLC6A14, DHRS9, RAET1E, SPTSSB, KRT2, CDCA7, AMIGO1, PLA2G4F, CMTM8, KRT23, SLURP1, SLURP2, CYP4B1, LGALSL, ITPRIPL1, ALDH5A1, CRYAB, TENM2, SCARA3, NLRP10, CPM, ELOVL7, ACER1, CAPNS2, PAQR5, PSORS1C2, SNPH, HOPX, ARRB1, WFDC5, ENDOU, MTSS1, PCSK9, HOMER2, LCE1B, PALD1, TAGLN3, USP2, GAS7, EGR2, RGS2, SERPINB3, IFFO2, KRT6B, MUC22, HAS3, RASAL1, RGS14, CKMT1B, ZHX3, BBOX1, LCE3E, KPRP, SLC9A9, RNF225, SLC26A9, SERPINB9, SUSD4, TMEM170B, CKMT1A, IL36B, SLC47A2, TIPE3, PGLYRP3, PGLYRP2, ALOX15B, IGFL3, PTPN5, APOB, GPX8, SEPTIN5, GJB2, CDHR1, TMEM37, BCL11A, IGFL1, PCK2, CAMKK1, CRNN, TNNT1, CYBRD1, IL36G, ALOX12B, PITPNM3, KRT16, BPIFC, CPT1C, KLK1, NIPAL4, SLC30A2, TPRG1, A2ML1, KIF26B, SAMD5, OLFM2, TUBB2A, GPSM1, IL38, EEPD1, SPRR3, FGFBP1, LCE6A, GLRX, KRT17, MUC21, KRT75, IVL, MYRF, HS3ST6, SPINK7, ATP2C2
